Paper: PMC2679744
Gene lists read by software from the paper's tables and supplementary files (Rummagene). Names were converted to human gene symbols, whatever the organism studied; row order is not kept.

Column: 1471-2199-10-31.nxml--Gene_symbol
Caption: relative expression. For that purpose, we aliquoted intact total RNA from HCT116, BxPC-3 and A4**2**  Correlation between RIN and relative gene expression for 9 genes in the HCT116, BxPC-3 and A427 cell lines18SACTBATUBB2MGAPDHHPRTPOLR2LPSMB6RPLP0
Genes (10): PSMB6, RPLP0, ERBB2, ACTB, B2M, ERBB3, EGFR, GAPDH, POLR2L, HPRT1

Column: 1471-2199-10-31.nxml--Gene
Genes (7): B2M, ACTB, GAPDH, RPLP0, PSMB6, HPRT1, POLR2L
